Source: Rummagene, which extracts columns of genes from supplementary tables. Genes are given as human symbols even where the study used another organism, and not in the table's order.

Genes (5): CD200 IL10 IL17A TNF TNFRSF18
Column: IMM-9999-0-s001.docx-0-Blood_of_Tregs_mean_SD_1; IMM-9999-0-s001.docx-1-BAL_of_Tregs_mean_SD_1

Paper: PMC9877711
